Paper: PMC10512632
Gene lists read by software from the paper's tables and supplementary files (Rummagene). Names were converted to human gene symbols, whatever the organism studied; row order is not kept.

Column: 13048_2023_1275_MOESM2_ESM.docx-0-Gene_symbol
Caption: Through the LASSO regression analysis, we filtered ten potential prognostic genes (including MIA**2**)  Supplementary Material 2 Table 2 Overview of the six differentially expressed pyroptosis-related
Genes (6): CITED2, EXOC6B, MIA2, NRAS, SETBP1, TRPV4
